Paper: PMC8097763
Source: Rummagene, which extracts columns of genes from supplementary tables. Genes are given as human symbols even where the study used another organism, and not in the table's order.

Column: mmr-23-06-12106.nxml--Gene_symbol
Caption: six AKR family genes were decreased from 9.1- to 562.0-fold in the microarray analysis (**Table I**)  Gene expression changes of AKR family in cSR cellsAKR1B15AKR1B10AKR1C1AKR1C4AKR1B1AKR1C3
Genes (6): AKR1B15, AKR1C4, AKR1C1, AKR1B1, AKR1B10, AKR1C3
